Gene lists read by software from the paper's tables and supplementary files (Rummagene). Names were converted to human gene symbols, whatever the organism studied; row order is not kept.

Genes (20): BIRC3, CASP1, CCL2, CCL5, CD40, CFLAR, CSF1, HMOX1, ICAM1, IL10, IL1A, IL1B, IRF1, NFKB1, TLR2, TLR9, TNF, TNFRSF1B, TNFSF10, TRAF2
Column: 41467_2025_58513_MOESM4_ESM.xlsx-Fig_4h-Unnamed_0

Paper: PMC11982569
